Gene lists read by software from the paper's tables and supplementary files (Rummagene). Names were converted to human gene symbols, whatever the organism studied; row order is not kept.

Genes (9): HBD, HBB, HBE1, MMP26, UBQLNL, HBG1, TRIM22, UBQLN3, TRIM5
Column: NIHMS1662475-supplement-1662475_Supp_Tab1-4.xlsx-Table_2-Unnamed_12
Caption: we detected known looping interactions in the beta-globin locus 50,51 (Extended Data Fig. 1, **Supplementary Table 1**)

Genes (25): POLR2G, REST, NSD2, PHF8, SAP30, SUZ12, CBX5, EHMT2, NCOR1, POLR2B, CTBP1, RNF2, KDM5B, BRD4, HDAC2, CBX3, KAT2B, H2AZ1, RBBP5, CBX8, CBX1, BMI1, POLR2A, PML, KDM1A
Column: NIHMS1662475-supplement-1662475_SourceData_Fig8A.xlsx-FigureS8A-Unnamed_0; NIHMS1662475-supplement-1662475_SourceData_Fig8A.xlsx-FigureS8B-Unnamed_0

Paper: PMC7946813
